Paper: PMC10171432
Gene lists read by software from the paper's tables and supplementary files (Rummagene). Names were converted to human gene symbols, whatever the organism studied; row order is not kept.

Column: Table_5.XLSX-Fig_S5B_PMS_GO0031012-log2FC; Table_5.XLSX-Fig_S5B_PMS_GO0031012-FDR
Caption: significant aberrations of the collagen/ECM related pathways in progressive MS (Supplementary Figure 5 and **Supplementary Table 5**)  Click here for additional data file
Genes (221): NOTCH2, COL9A2, LTBP1, PLXNA2, SVEP1, COL5A2, ADAM19, LRIG1, OTOGL, ANGPTL4, NTNG2, PCSK6, S100A11, SERPINE2, FREM2, GPC6, NID1, CXCR4, COL6A3, GSTO1, LGALS3, USH2A, ACTA2, TGFB2, TFIP11, MAMDC2, CTHRC1, RARRES2, EFNA5, SLIT2, TSKU, SSC5D, COL15A1, COL1A1, CD151, LRIG2, ANXA9, HSP90AA1, ADAMTS10, LOXL2, MGP, F3, ECM2, COL16A1, FBLN1, CHADL, IGF2, SMOC1, SEMA6D, CALR, NTN5, GPC5, GLG1, COL8A2, ITGB4, HNRNPM, TGFBR3, MFAP4, LRRN3, GPC4, SOD3, IL33R, HMCN1, WNT4, RELN, ADAMTS13, VEGFA, COL10A1, ITGA6, LAMA4, HPSE2, TIMP3, PLOD3, SERPINI2, THBS2, COL5A3, SERPINF2, IMPG2, LGALS1, COL9A1, HAPLN2, ITIH5, COLEC12, LINGO2, ANXA1, ANGPTL3, ADAMTSL2, FN1, COL6A2, SERAC1, S100A10, LAMB2, LAMC1, FBLN5, LGALS9, ADAMTS6, MMP2, FBLN2, SMOC2, FCGBP, CTSB, LTBP2, TSPAN9, DCN, COL27A1, OLFML2A, PLSCR1, CTSZ, COL4A6, MMP14, ANXA7, EMID1, MMRN2, ADAMTS14, ANXA2, SPON1, S100A13, SPN, CD180, COL6A1, PMP22, LRRTM3, TGFBI, COL14A1, PLXDC2, COL28A1, ECM1, HSPG2, RUNX1, MUC6, TNR, ALPL, THSD4, PLOD1, COL4A5, ELN, MFGE8, LAMA5, COL9A3, SEMA3C, TRIL, P3H2, EFEMP1, DLG1, ANXA3, LTBP4, OGN, TGFB1, TECTA, FGFR2, ADAMTS3, SPARC, EGFL7, NTN4, NCAN, ANGPTL1, SERPINE1, LRRC3B, COL11A1, PTN, PZP, VWA1, OLFML2B, LAMA3, HPSE, SCARA3, COL8A1, LOXL3, COL5A1, TNXB, THBS1, LRRC32, IL16, ANXA11, SNED1, SERPING1, TMEFF2, MMRN1, WNT5A, ANGPTL2, OMD, PRELP, CCDC80, COL3A1, ANXA4, PAPLN, VWF, ANGPT1, HSD17B12, NDNF, TGFB3, SNORC, ITIH2, LRRTM1, ASPN, COL6A6, SPOCK3, HTRA1, COL4A1, SERPINH1, LOX, ADAMTS4, BMPER, LRRC17, TNFRSF11B, DMBT1, LAMB1, COL1A2, COL22A1, GPC2, LOXL4, ADAMTS18, FGF1, SPON2, TGM2, F13A1, COL24A1, CTSC, COL20A1, FBN1, COL12A1

Column: Table_5.XLSX-Fig_S5C_PMS_GO0030424-LOG2FC; Table_5.XLSX-Fig_S5C_PMS_GO0030424-FDR
Caption: significant aberrations of the collagen/ECM related pathways in progressive MS (Supplementary Figure 5 and **Supplementary Table 5**)  Click here for additional data file
Genes (157): PCP4, APBB1, MAG, GABRB3, SMO, CNGA3, KIRREL3, NCAM1, CXADR, ITSN1, SYT11, ALCAM, LAMP5, TSHZ3, TNFRSF1A, SCN2A, MAPK8IP1, NECTIN1, MBP, CD40, BAG2, LLGL1, PALLD, FZD3, STXBP1, RIN3, KCNA2, UNC13A, PEBP1, SHTN1, GRIN2B, SCN8A, SHANK2, HSP90AA1, ANK3, ADCY10, GRM3, AQP1, PTPN5, CCL2, PRKCZ, CACNG2, DLG2, KCNA4, ENO1, NEXN, TNFRSF1B, CLDN11, PDGFRA, CNTN5, SLC6A1, KCNJ6, SNAP25, EPHA4, HCN2, CTSZ, CXCR4, KCNK2, GRM1, GJC2, SLC4A8, SYNJ2, NCMAP, GLUL, SRCIN1, KCNA3, DRD1, IL1R1, CDH9, SPOCK1, CLASP2, KCNA1, NTM, SEMA6A, SYNPO, ERMN, SRC, HSP90AB1, NRP2, TGFB1, KCNB1, PARD3, HAPLN2, GRIA1, LRRTM1, DLG1, THY1, DIP2B, HCN1, AGBL4, RELN, KIF13B, PAWR, KCNMA1, FKBP4, FGF13, GABRA2, FSCN1, HAP1, BIN1, FEZ1, CNTN2, CNR1, CFH, TUBB4A, DTNA, ELAVL4, PGR, SCN1A, SCN11A, OLFM1, TGFB2, NRGN, EPHA5, CDH1, PREX1, MTMR2, NTNG2, VIM, ROBO1, NRSN1, LRP2, ITGA3, ALDH1A1, CCDC141, ITGA4, C4B, TNFRSF21, ITPR2, MAP7, RGS7BP, BACE1, MAP2, ESR1, SLC1A1, KIF3B, MYO1D, AZIN2, ALDOC, PRSS12, GABRD, MT3, PRKCB, BOC, HPCA, ADORA1, CALB1, EPHB2, FLNA, ANXA3, PCLO, TPBG, NRP1, HSPB1, UNC5C, GRM4, PCSK1
